Gene lists read by software from the paper's tables and supplementary files (Rummagene). Names were converted to human gene symbols, whatever the organism studied; row order is not kept.

Genes (951): TP53INP1, BRCC3, GLB1L, PCCB, ZNF483, MMP19, CHMP5, PARP11, TMEM218, ALDH1A1, ZCCHC12, CD82, GTF3C6, TMBIM4, ATP5PD, ZRSR2, GMCL1, SORT1, ZNF704, MRPL13, ANAPC15, FMO4, SKP1, CAT, LRRC73, ZMAT1, FAM187A, NPC1L1, BCCIP, TMEM168, KBTBD4, TXNDC16, SPATS2L, IFT43, GHR, TUBD1, ACADVL, TRMT1L, CYP2R1, CFH, ARL1, NDUFA8, ERBB3, AS3MT, DSTN, UBE2D1, S100A3, TMEM169, POT1, TOB1, DARS2, HIBCH, DNAJC28, RCBTB2, SLC39A1, LMLN, ZC2HC1C, IFT25, FSTL5, PSENEN, ACBD5, ECM1, SCN4B, TXNDC12, GUSB, TSN, VBP1, PCYOX1, CUEDC2, EFNB1, HOXA13, HECW1, GLRX, DLD, COL4A1, MAGED1, IPO8, ARMC2, SLC25A45, TMED1, CEP70, SFRP4, RAB29, CLYBL, SPTSSA, CPZ, ACAT2, GNG11, TMEM50A, KIF27, CAPN8, GLMN, CETN3, ATRAID, KIAA1143, VPS35, B4GALT4, PDCD4, FITM2, DRC7, TDRKH, PPID, STN1, MUC20, ROBO2, PLPPR5, MYOZ1, SLC38A3, AP2M1, ERGIC2, ANO7, ICA1, HDAC6, TM9SF3, MRPL50, HMMR, PCDHB2, TPP1, GRB14, ITGB3BP, SMPD3, WDR53, JAK3, DPCD, NFATC4, TMED10, PEX2, STX8, PLA2R1, MPZL1, BIVM-ERCC5, FKBP3, DYNLRB2, UFL1, PBK, DSG2, SNX10, FPGT, CLSTN3, PIGK, CTSL, API5, ANP32D, ALCAM, ASRGL1, CCNG1, PLEK, BTG1, CYP4V2, HOXB7, PEX19, NDRG2, CHRDL1, TCEAL9, SGCB, RCAN2, ING4, TMOD3, CCDC148, IGFBP3, SLC12A5, DCDC2, BLVRA, SLC30A9, ERAP2, DUSP19, LOX, GPM6A, MAN2A1, TMEM167A, LCP1, P2RX6, CCNG2, SMARCA1, PROS1, GHITM, EPDR1, TMEM59, ITGA4, SIAE, ACSM3, SLC5A9, HNF4G, SRSF5, UBL3, CYP4F11, RAD21L1, EPCAM, KCNJ4, FAM47E-STBD1, SEPTIN2, COG4, APOBEC3B, PHEX, PIH1D1, ACADSB, CAV2, SYAP1, MPP1, SLC44A4, SPOCK3, ACER3, FKBP7, IK, STAB2, NDUFA9, DACH1, MFSD1, SPCS1, SERINC3, OLFM4, TLR3, CCNB3, RHCE, MAN1A1, GALNT16, CASD1, SPP1, DNAAF19, GAS1, NAPSA, BTBD8, MGST1, TSPAN31, PTER, HLA-DMB, METTL6, DDOST, TSLIG1, CLTRN, LYZ, RAB23, ABHD13, CROT, CYB5B, UGT1A5, VANGL2, KLC4, TFDP2, PLD1, SLC46A3, CPNE3, COL1A1, PTTG1, POMP, LHFPL5, SFR1, CERKL, PLBD2, CYB5R5, LRRC75B, LBR, MPHOSPH6, MGST2, GPNMB, IFT56, BNIP3L, TMED6, MOXD1, VCAN, VPS37D, ADD3, ZNF365, PDZRN3, LRRC17, NR1H4, OAT, GMNN, GLG1, YIPF6, CCDC198, BEND6, CCN5, RBBP9, ALKBH6, SPCS2, TRPM4, SELENOF, MS4A8, SHCBP1, SMIM8, FCHO1, CRYZ, TMEM164, TFPI, KITLG, LDHD, TM6SF1, RNF170, NCSTN, CHURC1, NDUFA5, NXT2, TMEM45A, GABRA2, NDUFC2-KCTD14, UFC1, HSD17B11, ANO5, NCF2, TMEM185A, CIRBP, ITFG1, PPT1, SYT10, ATP2B4, TBC1D8B, NDRG1, SCIN, RASSF6, CPD, CD109, ALDH1A2, BBS2, ADAMTS9, ACOT6, GLCE, PHYH, CPPED1, NTN4, ITGAV, HR, ADA, MEAK7, LAMP2, HP1BP3, CAPS, APLP2, FOXN4, THEM4, SLC6A6, SMIM24, ZDHHC23, CRABP1, MMP7, TNFAIP8, SLC34A1, SYF2, PXYLP1, SH3BGRL2, IL1R1, GPIHBP1, VAMP8, FKBP9, ITM2C, EXO5, TM2D3, SMIM19, COX5B, ACAA2, ABTB1, OTOF, CD63, CATSPERH, FN3K, ITGB6, MYO5C, SORL1, STOM, NPC2, CYP3A7-CYP3A51P, SEPTIN6, DNAJC22, KLHDC9, CDCA7L, TIMP2, CLDN2, GLB1L2, GM2A, ITIH5, ZNF283, TMTC3, DHRS1, OS9, MLC1, SKIC3, COL4A5, GANAB, PAQR8, ARSK, RAD1, RWDD4, SRBD1, SCARB2, SPA17, TMEM80, SLC22A31, PRKN, C1orf210, LGMN, CNTN1, DNAH3, ACSS3, MCCC2, PRKDC, DGUOK, ZMPSTE24, MRO, SLC38A6, C4A, VILL, CDH17, LNP1, C3orf52, AAMDC, MMAA, VPS29, MEGF10, ZNF695, FZD6, TMOD2, HPN, TMBIM6, ZFP92, THAP6, PIGN, PDGFD, PGM2L1, NR1I2, SERPINE2, TMEM123, BST1, BMF, CREG1, GBA1, POPDC1, HLTF, PLOD2, SEC22B, FXYD6-FXYD2, HMGN3, MDH1B, TRIM59, SMC2, ZDHHC6, IDNK, SUMO1, GLRB, GRIK2, PET100, TLR5, VWA5A, CYP4F12, MITD1, TMEM41B, CYB561A3, PON2, SPRYD7, AMY1C, UGP2, SLC12A6, LRIG1, MSN, KBTBD3, SLC24A1, SSBP3, ENPP1, PLA1A, UGT8, FOLR1, CST3, CHRNA5, C1GALT1C1, SUSD5, PCBD2, ENTPD3, MMP10, SLC26A2, KLHL24, SERPINI1, KREMEN1, TSPAN1, NAGA, PDZK1, PBXIP1, GUCY1B1, CREBL2, CETN2, MMP14, PXMP4, ELMOD2, ELAPOR2, MMS22L, TMT1B, NPNT, CCNDBP1, OCIAD2, GOLM2, RTL5, PRDX3, RBL2, DAD1, ALDH6A1, TMED2, SPEF1, SLC7A8, GRID2IP, JUP, ACSL5, ATP5MK, WDR31, KIF12, MCC, BET1, SCARA3, BEX3, SCAMP1, DRC1, SPC25, FABP4, SLC13A1, TMT1A, SGCE, TIPIN, QSOX1, SMKR1, CYB5D1, PAAF1, TMEM35B, SAMD9L, UPK1B, KHDRBS3, INSIG2, UQCR10, FMC1, ABCG4, DAZAP2, CDC50A, CD59, LDB3, YWHAQ, LMAN1, SLC17A2, TSC22D3, SIRT5, RNASEL, S100A11, SLC26A7, MSRB2, ARHGEF6, TMEM67, DHRS9, CFAP61, MGAM, COMMD4, DOCK4, COMMD8, SLC35B3, ANKEF1, VIM, RNFT1, CYP39A1, CALCOCO1, PRRC1, COX17, GOLGA7, RAB9B, ERN2, CLU, MME, FAM78A, IVD, NEDD8, SUB1, ENY2, CD46, CFAP43, FAM107B, TFG, ABCA5, NME7, AP3S1, PLPP5, LETM2, NTPCR, PGRMC1, ARMCX2, GALNT12, SP140L, TSPAN8, UQCRB, SCN9A, SLC22A11, USP51, ECI2, DPP3, ANP32E, DPP4, SFT2D1, TSPAN3, MYB, PYURF, EPHA7, SPATA6, FIG4, TMEM266, FAM229B, ITGA2, RGL3, CELF5, HCN1, PCDHGB7, XPR1, SLC7A13, PJA1, NDUFB2, CBR4, SPTLC3, SLC2A2, OSR2, FAM3C, CTPS2, AKR1C1, PAPOLA, TMX1, SMPDL3A, DOCK2, CHADL, ABHD3, CMAS, LMO1, SUMF2, LYSMD1, TSPAN6, LBH, CA2, PAM, C18orf54, CTSA, SLC47A2, ASAP3, KCNC4, LAPTM4A, TMEM9B, DPM3, SLC22A12, GLDC, MSRB3, DRC11, ATP8A1, SPEF2, MNS1, SEL1L, SVIP, SCPEP1, METTL9, ATP6V0A4, CEBPZOS, NIT2, CASP6, TPMT, PIERCE1, DZIP3, XYLB, C1S, COXFA4, EDIL3, RDH10, NPHP1, KDELR3, VWA7, TRIB2, PRPS2, EIF2S3, SMIM20, FNDC10, TINF2, TMEM106C, PGAP1, MIEN1, CTSO, SCUBE1, UGDH, SC5D, SLC17A1, FAIM, NXF3, ATP6V1D, ZNF879, CALML4, STK32A, ZCRB1, LDOC1, BDH2, CLCC1, GABRA5, C5orf15, CFAP54, HSDL1, NCAM2, KIF5C, CGREF1, SLC36A4, CYP2U1, DCAKD, MCCC1, ECH1, TGFB3, NHLRC3, AADAT, MIMS2, SHLD1, MAN1C1, DPY19L3, CPE, MICU2, ARL2, NDUFB5, ZNF248, CDH6, MMP1, SLC17A3, SIRT4, EFEMP1, PELI2, DNER, HAPLN3, SLC12A1, RBM43, CD164, TWSG1, GSTM4, ARL6IP5, IL13RA1, WDR11, MYLK2, SP4, SFXN3, PRDX4, SMARCE1, ZNHIT1, FBXO2, MGME1, CDS1, CAV1, ITM2B, CDK20, UBE2H, MAP1A, NDUFA2, TMEM50B, SLC29A3, POGLUT2, TMEM126B, MRS2, C4orf33, IGLON5, SH3BGRL, EFCAB11, CALM1, DDX59, CCDC167, RTN1, CYBRD1, SPARC, NIPAL3, ROPN1, SRP14, LPCAT2, HFE, RWDD2B, ATF6B, SH3GL2, TSC22D1, AKR1B10, H2AZ2, SEMA3F, ACADM, TEN1, GOLPH3L, COX8A, VPS26A, ACTR6, DLGAP5, NOP10, IFT80, B3GLCT, AKR1C3, ACE2, TMEM138, DYNLT3, STMN1, FUZ, SFXN5, CAMK2B, SSX4, ANTXR1, UBE4A, GRK4, FBXO15, MACROH2A2, DYNC1I2, CTSF, B3GALNT2, BCKDHB, GALM, CYS1, CSDE1, NDUFA6, PCMTD1, SPESP1, ESRP1, GPC3, RPGRIP1L, SLC44A3, PDK3, CENPK, NEGR1, COQ3, CCDC28A, FBXO32, RSPH4A, LEPROT, CDK19, SLC28A1, RCN2, THNSL1, RBM34, SULT1E1, C9orf40, DSP, ENPP5, NUBPL, GDPD1, RMI2, GLUL, CRYAB, GASK1B, CIDEC, CHMP2B, HSP90B1, HOXC4, MARF1, TMEM143, PIPOX, DPY19L1, SLC16A2, GNS, PTRHD1, NAP1L3, AMACR, GNG10, MAGED2, RERG, MBNL3, PABIR3, NPL, BTC, CYP24A1, ATP6AP1, GALC, HTATIP2, PAIP2, CALU, ZXDA, SORCS3, NOSTRIN, PARL, ZCCHC4, CLN5, EPHX1, FUCA2, ANXA2, PSAP, PRR13, OST4, CTSC, C1orf115, RNF128, HSD11B1L, GIMAP2, ARPC5, NREP, LMBRD2, NUDT7, AGT, BBS5, TSR2, CAMLG, ACTR2, MFAP3L, ARF4, PLS3, RNF5, PDIA5, CENPH, EMB, LGR4, MED31, ERG28, SSBP1, YPEL2, SLC35D4, TRIM58, THBS4, KLHL27, IFNAR1, PLA2G12A, MAGT1, SCP2, SERPINA3, PAIP2B, TMEM254, ANKRD65, ALDH7A1, PIK3R3, SKA1, SSTR5, ALG14, EPHX2, CST1, NEK3, SDCBP, ANXA4, ECHDC2, RIDA, F11R, GRN, PDIA6, TM7SF3, NEU1, PSIP1, ENKUR, ASTN2, TAF9B, PDIA3, MSI2, LSM8, KCTD18, BKGD, SUOX, TMEM182, RRM1, TM4SF4, ATP6AP2, XIAP, DPYSL3, RNPC3, DHRS3, ALPK1, NFASC, ABCC6, TMEM278, NUF2, AZGP1, ORC3, GPSM3, SNAP23, SELENOK, AGMAT, ASAH1
Column: mmc2.xlsx-Sheet1-Vero_E6_CoV-2_DN

Genes (1209): PIGM, CHST14, ANKLE2, VARS2, RNF121, GCH1, HSPA5, GBP5, DUSP2, ITGB3, IKBKE, LRRC4, BAIAP3, ZNF865, ZNF687, ALG1, FAM227A, NCEH1, CD53, SLC16A11, CTSH, FCRLA, ULK4, PIM2, GCNT2, HSPG2, TMEM62, LY9, GRN, FAT1, ART3, NABP1, ITGB7, LHX2, RSPH4A, TNFRSF21, SLC41A2, ITGB2, ISG20, CHST3, GRAMD4, CNGB3, MAN2A1, SLC35G2, ITGAM, SCIMP, TMBIM6, INTS6L, RTEL1, OS9, CEPT1, EPS15L1, USB1, TNFRSF9, C1orf146, B4GALT5, SRSF11, ESRRA, ATF3, PCDHGC5, LENG8, PLAT, VAMP1, POPDC2, SEC61A1, ADGRE5, BDKRB2, ADGRG1, CCR9, SUGP2, TPCN2, TMUB2, RAI1, TLR6, C19orf38, TMEM106A, UNC93B1, ETV3, VCAN, SLC26A4, GALNT6, GRHL2, LMAN2L, CREB5, TAPT1, TIFAB, TMX2, SDC3, ITK, PARP2, MDM4, ALS2CL, CTSB, MUC1, XDH, ARID3A, PRKDC, C2CD3, SLAMF6, MEGF6, ZGPAT, IL15RA, CYB561A3, MORC3, LGALS9, SPON1, LARGE1, SARAF, SZT2, IRF7, SMG5, TRAFD1, CNTRL, CNKSR1, PLXNB2, PHIP, TIGIT, PIGF, DNAH6, TPP1, CSF1, TNFSF10, RASGRP4, COL4A1, FRMD4A, SMCR8, IGSF6, EVI2B, WDR90, GIGYF1, MTOR, IL2RG, ADGRL4, TNFAIP3, VCPIP1, PER3, HP, THEMIS2, ICAM1, C1orf162, GBA1, ZMYM6, PPP1R15B, ZFYVE27, SLC12A7, PIK3CD, PLIN2, GPR146, SLX4, DGKQ, SLC2A6, THEMIS, CCNL2, ATP8A1, SEMA4B, TYMP, CD93, ABCA2, GTPBP6, NDST2, RSRP1, TMEM245, ENPP4, LTK, PFKFB3, INPP5J, GMIP, GCA, KLRK1, ZSWIM8, AKNA, CBLB, SLCO3A1, RNPC3, CCDC157, RPN2, PIEZO1, COL11A2, NRROS, PTPN22, HERC6, PTGS1, PNISR, TMEM131L, EIF4G3, L1CAM, LY6D, OGT, PNN, SLC16A1, WSB1, MYADM, VAV1, SLC29A3, CSNK1G1, MET, LBR, AFTPH, KMT2C, NOD2, TET2, ALAS2, RNF149, CLK1, PLA2G7, CD86, ARHGAP45, SLC41A1, JAK3, PLEKHA4, NKG7, VCAM1, NPR2, RFX1, SLC43A2, CNNM2, TOR4A, GGTA1, SP100, LGMN, ALDH1B1, ADPGK, EVI2A, LHX6, CD72, ZNFX1, ALG2, ADAR, BRWD1, N4BP1, UBE4A, SLC6A14, HLA-DOB, CSRNP1, PLAU, NCOA7, TTC14, LMTK2, IL10, CACHD1, P2RY13, SNRNP48, SAMHD1, DAGLB, AIG1, P4HA1, PLOD3, PELI1, TRPM6, TEP1, TRIM21, BATF2, ATF6, MS4A1, ARHGEF37, ALPK1, IL18BP, SDC1, ARHGAP4, TM9SF2, TARS2, SPAG1, ITGB6, ZBP1, CLCN7, FN1, SPINT1, ATXN2L, HTR2B, IGFBP2, CDH1, INPP4B, NBEAL2, FAM193A, MISP, OCSTAMP, CTNS, IL18, SLC12A9, RBM15, NUAK2, EML5, TMEM94, NOTCH4, ACKR3, DNAH2, COX6A2, ATF7IP, CD276, KIAA0753, IL7R, CEP295NL, STAT2, ARID5A, CLCF1, SLC3A2, TMEM63A, KMT2A, IKZF1, STAP2, SLC15A4, IL13RA1, OSBPL7, SSC5D, ASAH1, RNF39, TRA2A, TNFRSF14, DHFR, DNAH5, LIME1, RDH13, PPM1J, EPSTI1, GDNF, CSPP1, CCSER1, DNAH11, STOM, ITGAL, F5, PBXIP1, IL2RA, RBM5, COL16A1, PLEKHM3, KLRG1, DNAH9, CHD7, RTP4, RNFT2, ITGA4, B3GNT2, TMEM87A, FRYL, IFI27L2, RIGI, SHISA5, RMND1, CNNM4, PCGF6, TBC1D32, LAT2, ADCY4, PARP10, CEP350, NLRC5, HERC2, COL10A1, CCL5, GLG1, CYBB, TMEM67, IL4R, RBM12B, ABCA7, PLXNA4, MMP11, SLC39A14, SON, ASXL2, NKX2-1, SLC38A12, C18orf54, ABCC5, CXCL17, POR, ANGPT2, NEMP2, LGALS3BP, TRRAP, CCDC78, PDIA3, SPPL2A, IL6R, LARP1, DDX17, ELF4, FAR2, PLA2G4F, PAXBP1, NFKBID, SSR2, NPC2, TAP1, SYCP1, EID3, PCDHGB4, TCTN3, TMEM184B, MCAM, GPR108, ADGRE3, LRP2, TEK, SLC27A1, SMCHD1, ECM1, NAGA, SPTLC2, ARHGEF1, CHRNB1, SLC37A1, REXO1, LRP1, FRRS1, NAA25, CLIP4, LAMA1, NOCT, PRF1, TRIM14, FNBP4, KCNA3, FCGR3A, DNAI3, TMEM116, BCL11A, RNF215, NR6A1, SLC15A3, DEGS2, SLC12A4, TMPRSS2, PCDHGA12, BST2, IL15, ITGA9, SLC50A1, FAM117A, RBM33, ZZEF1, ANKRD52, WHAMM, SUN2, TTC39B, ADAMTS9, ALKBH1, CD274, TLK2, MED12, DAXX, POU3F1, ITGAX, PCNX3, GAA, IL6, PSD4, ITPR1, COL4A4, PGLYRP1, TLR9, KCNJ13, TOR3A, ZNF142, SCAF4, SLC7A5, RNF213, NOS3, ERN1, LTBP1, SLC35F6, ATP6AP1, DDX39B, ADAM15, CD22, FPR1, ZNF169, CFAP46, ARRDC2, ABCA3, NCSTN, COL5A2, ZDHHC5, TMEM51, HMGCR, SLC26A9, MCM9, TMEM86A, LRRTM2, NFRKB, IL17RA, GRINA, ETNK1, TIA1, CD19, JARID2, RMP64, SFTPD, DLL4, CLK4, TEKTIP1, PER1, SPDL1, SRGAP2, SLC25A37, SLC7A1, ZMYND15, TMEM168, CCDC88C, PRKCSH, F13A1, CRLF1, HTT, TMEM171, BFAR, C3AR1, CYB561D1, ALG8, OASL, MLKL, ECE1, ADAMTS6, MALT1, B3GALT2, HAP1, SIRT7, CLDN4, RNF111, CD38, HECTD4, ZSCAN25, GPR107, TOR1AIP2, AREL1, METRNL, IFNAR2, KCNK6, RNF225, USP37, TDRD7, RAP1GAP, TSC22D2, SLC49A3, GRAMD1A, CCR2, SDC4, AOAH, TLR8, IST1, ATP1A1, LRRC8C, DNASE1L3, DNAH3, PRDM15, INO80D, SSH3, CMPK2, KIAA0586, GFM2, DDOST, FBXL12, ASB13, IL2RB, SCNN1G, KMT2B, DENND6B, TMEM131, SYNGR2, NAPB, MMP28, ARL6IP1, CRYBG1, SLC35E2B, VSIR, MAPK15, ATP2A2, MXD1, ANKRD39, HERC1, GPR31, TUBGCP4, GPR22, ADAM8, NEB, MUC5B, SKAP1, SERINC1, CCDC187, CLCN5, NOTCH2, NUP210, ATP6AP2, ABCC1, TMEM209, SPRED3, VPS13B, ZNF800, FGR, CSF2RB, C22orf23, PARP12, PRSS8, RHBDD1, IFI44L, KIAA0319L, LIF, MAPK8IP3, CCNL1, CRLF2, EGFL6, TOR1AIP1, CXCL10, ABCC3, PLVAP, B3GNT5, ACRBP, GPR17, RALGAPA2, CTSW, PARP11, CXADR, LPXN, RRBP1, IL21R, ERBB3, CCDC134, ENO3, SLAMF7, APMAP, CARD11, MAJIN, NRBP2, TANK, SLC26A1, P2RY14, ATP10A, GNPTAB, PLA1A, ROS1, TINAGL1, TREX1, CLNK, MCTP2, PIGS, POU2F2, USP36, KCNJ2, SUMF2, SERPINB10, SIAE, MMP14, RHBDF2, IGF2R, PCDHGC4, CNOT10, NOTCH1, EFL1, ZCCHC2, IL27, APOD, HACL2, ZC3HAV1, MSR1, SNCA, CRACR2A, RICTOR, PLAC8, CD69, GRK3, EPS8L1, ANGPTL1, DOT1L, NT5C3A, FAP, DDX4, LY96, VPS13D, RUFY2, LTB4R, TIMP1, SNX19, ZFP57, FXYD5, IFI44, ANGPTL4, SLC25A22, SLC9A7, PCYOX1L, CCNT2, FZD5, C11orf16, MLC1, SRRM2, DPP4, C2, MEGF11, FLCN, WDR62, INSR, NR1D2, ZC3H7A, GZMA, PTBP2, IGF2BP2, CHKA, RCCD1, MIA3, DYNC1H1, DOCK2, ANKRD23, INHBB, ZFC3H1, IRF9, FCER1G, IFIT2, TSPAN1, MOB3C, USP18, PARP14, IL1RN, POU6F1, TMEM39A, DLL1, UBE2L6, ITGAV, SNAPC3, UBR4, CTSS, PIK3R4, GPRC5A, TAP2, CD1D, TMC8, EPPK1, ALKBH2, IFIH1, GRAMD1C, ARHGAP26, MDN1, NSD3, UCKL1, SELL, GJA1, RNF157, DGKG, GPR4, ZNF217, THBS1, DNAH8, SPCS2, SIGLEC1, ZNF276, MMRN2, RBPJL, CD4, ADCY7, OSTM1, PRSS48, CH25H, TTC17, UNK, SFTPB, ITGA6, HEATR9, GGCX, GPNMB, LBP, AP5Z1, SOD3, RMDN3, RSAD2, BIRC6, OMG, CIC, ERAP1, SLC26A11, ITPRIP, GLA, SERPING1, LMBRD1, SELE, TBC1D8, PANK4, TBC1D9, CNTROB, LRRK2, SASS6, GABBR1, RNF135, ANKRD1, P2RX4, HSP90B1, MTM1, ACAP1, SEMA4C, LDLRAD1, SRGN, LAX1, HERC3, CACNA1C, PSEN2, KAT8, GPR35, HELZ2, IDUA, PARP8, DIDO1, TXK, AFF1, PTPRJ, PLN, TCIRG1, EMC1, SLC2A1, TNC, URB1, PPARG, SERPINE1, KMT2D, MMP19, ZNRF1, ADAMTS4, GPR132, SLC7A8, LMBR1L, CILP2, NLE1, GANAB, CFAP65, NCLN, TOR1B, LRP2BP, CFB, ST3GAL1, SLC1A5, EPHA2, TNRC6A, TMEM181, UGGT1, ANKRD66, NR1D1, PRRG2, BAZ2A, IDO1, TLR7, SOWAHC, SLAMF9, LEPR, LNPEP, PIGO, PML, TAPBP, RUNX2, GZMB, ZFYVE26, COL1A2, JAML, PDE4C, HAVCR2, OSMR, NXF1, SLC26A2, IRF5, VASN, HSPA13, INTS1, KCNC3, KCNJ15, CD180, SELP, CD7, ARHGEF19, SLC52A2, NT5E, LAMA5, ATP1A3, SLC17A9, CD28, NPC1, BLTP1, PTTG1IP, MAN2B1, SRPRA, TMEM219, HYOU1, ZC3H12D, ITGA5, CERS6, TGFBI, CFAP43, LIPG, IRF2, PRSS12, ATP13A4, NLGN2, ZNF516, DOCK8, BCL9, CECR2, NBAS, SECISBP2, NAPSA, SPEF2, TLE2, MS4A4A, ABCC10, EFCAB3, TTI2, MUC4, JHY, ADAMTS10, TRAF1, ZMYM1, XYLT2, COL4A2, PLPPR3, ST6GALNAC4, UNC5B, POLR3A, ESAM, SUCO, PDE1B, ITPR2, CACNA1E, ADAP2, FAM193B, S1PR1, RTTN, EMILIN2, IL12RB2, SLC39A4, AIM2, MYO1H, ARL10, CLPTM1, LDLR, ATXN7L1, MLH1, VSIG2, CTSC, ATP13A1, REXO5, MIER3, SOCS3, RALGPS1, CPT1B, TNFRSF1B, SLCO4A1, PEAR1, VWA3A, ASCC3, ITGA1, CD300A, USP25, PTK2B, PRSS23, KIT, ATP11A, MYO1G, AVL9, HCK, SLC20A1, PLBD2, CTSO, CD300LF, TRIM25, DENND4B, RGS1, ATP7A, DHX34, ITGA3, RBM14-RBM4, RAP1GAP2, STARD3, PFKFB2, RNF31, FBRS, LAPTM5, XAF1, F3, STK36, KIAA0040, GAPT, ATP1B1, PNPLA6, DTX3L, ABTB2, PCDHGA8, MAU2, ITGA2, GTPBP2, VMP1, DOLPP1, CD40, NUMA1, HAS1, THADA, ISG15, CMTR1, PKD1, RYR2, CYFIP2, ESYT1, TMEM140, SETDB2, SH3BP2, CARS1, AGPAT4, IL10RA, PCSK7, PRRC2A, IFI35, LRP10, PTPRC, SLC23A2, MADD, FZD4, ELOVL1, BMP1, LRRC25, ARHGAP15, MBD6, ACP2, SBF1, SAMD9L, EVC2, BANP, MFAP3, ATP11B, TM9SF4, CYSLTR2, PHF20L1, PSTPIP2, PTAFR, MTHFR, IL12RB1, FNDC3A, SMPDL3A, LAMP3, SLC35H1, RGS16, PPRC1, ATP8B1, YIPF2, LYST, SPOCK2, NPTN, PPM1L, WDFY4, SLFN5, LRRC45, VPS52, SPN, ELMOD2, STX16, SPRY4, DNAH17, LAMP2, NKTR, TTC21A, DOCK6, CCL2, FAF2, SUSD6, CHPF2, KLF6, DENND1A, TRMU, IL18R1, TGFBR3L, PLXNB1, FURIN, FAM167A, TMEM161B, TACSTD2, DGLUCY, C16orf54, CD160, MCOLN2, RUNX3, SEMA7A, VEGFA, TNRC18, COL20A1, CELSR1, APOBEC1, CIART, MMP8, MYCBP2, ACIN1, SYVN1, FCGR1A, FGL2, CXCR4, GALNT7, MCOLN1, TNF, SYNE1, RASGEF1B, SLC25A25, HPSE, EFNA1, LYVE1, DDB2, PIK3R5, SLC38A2, CYP2S1, ADAMTS14, USP35, TBC1D10C, LRP12, RFT1, KBTBD8, METAP1D, TMC4, TREML2, TCTN1, MS4A7, ITPR3, SLC4A11, TLR3, TRMT1L, SMG1, OAS3, SLC39A2, PIK3AP1, UBA7, MX1, KLK1, SCML4, PLEKHN1, TMEM132A, MGAT5, DISP2, SLC9A8, HDAC10, PIWIL4, PLD4, NOD1, ZBTB7B, PER2, B2M, EDN1, SNAPC4, EMP1, F11R, TTC6, PPM1H, MOV10, SBNO2, SLC44A2, RHCG, SNED1, UGCG, PDIA6, DDX55, CDHR3, SRGAP3, ZNF407, PIGK, EP400, SAXO6, CCDC17, LAG3, PDZK1IP1, DHX58, DUSP8, ITGA7, SLC18A2, AGRN, DCLRE1C, SIDT1, MFSD12, PITPNM1, MEFV, DENND1C, BACH1, UBD, NECTIN4, NAGPA, C1orf116, ORC4, POM121C, GK, CACNA1D, PCDHGB1, PSAP, CYP1A1, RBM26, GALNS, ARHGAP8, SLC9A1, AKAP9, PPCDC, HBEGF, ROBO4, CDK12, HM13, LY6E, IFNG, CX3CL1, SCARF1, ACER3, P2RX7, ADGRG5, PGAP1, SETDB2-PHF11, ZCCHC7, COL7A1, GJB2, ATP8B4, STK35, TTLL6, SEMA3G, QSOX2, PSTPIP1, HYDIN, ARHGEF38
Column: mmc2.xlsx-Sheet1-Mm_SARS-CoV-2_UP

Paper: PMC8020120 (part 3 of 7)
